Paper: PMC6536645
Source: Rummagene, which extracts columns of genes from supplementary tables. Genes are given as human symbols even where the study used another organism, and not in the table's order.

Column: Data_Sheet_2.xlsx-Table_S7-Unnamed_2
Caption: We provide an example of the LOND method in **Table S1**  Click here for additional data file
Genes (16): ARL17B FAM153A P2RY1 AGAP9 CEPT1 TMOD1 CAPN14 P3H4 NUB1 TCF19 CISD3 APOBEC3B OVOL1 EIF3CL SWAP70 LRRC37A

Column: Data_Sheet_2.xlsx-Table_S7-Unnamed_3
Caption: We provide an example of the LOND method in **Table S1**  Click here for additional data file
Genes (13): AP5B1 TSTD2 DRAM2 APOBEC3A WDR86 LRRC37A2 GRAPL EIF3C EHD3 FKBP10 ARL17A FUT7 POU5F1

Column: Data_Sheet_2.xlsx-Table_S8-Unnamed_2
Caption: We provide an example of the LOND method in **Table S1**  Click here for additional data file
Genes (7): ITGA7 SRGAP2 FXYD2 VAMP1 SLC7A7 LCMT2 QPCTL

Column: Data_Sheet_2.xlsx-Table_S8-Unnamed_3
Caption: We provide an example of the LOND method in **Table S1**  Click here for additional data file
Genes (10): CD63 CEND1 SNRPD2 MAPDA MMP14 DSCAML1 ELK4 FAM167A TAPBPL POLR2J3

Column: Data_Sheet_2.xlsx-Table_S9-Unnamed_2
Caption: We provide an example of the LOND method in **Table S1**  Click here for additional data file
Genes (16): SLC10A5 COQ2 MTARC2 BMP8B ZNF502 MYLK4 NCF4 CYP4V2 CIB2 ITGB8 HLA-DQA1 AKR7A3 ACAD8 PIWIL4 SERPINB8 ZP3

Column: Data_Sheet_2.xlsx-Table_S9-Unnamed_3
Caption: We provide an example of the LOND method in **Table S1**  Click here for additional data file
Genes (16): SH2D7 PLAC8 WRNIP1 POMZP3 THYN1 BMP8A FAM149A ZNF71 C1orf115 CSF2RB HLA-DQB1 ZNF501 FUT4 HMSD CHMP4C AKR7A2

Column: Data_Sheet_2.xlsx-Table_S10-Unnamed_2
Caption: We provide an example of the LOND method in **Table S1**  Click here for additional data file
Genes (8): TNFRSF13C SH3BP5 SLC25A29 NPDC1 S100A6 ANXA8L1 MTPN UGT2B15
